Paper: PMC8431938
Gene lists read by software from the paper's tables and supplementary files (Rummagene). Names were converted to human gene symbols, whatever the organism studied; row order is not kept.

Column: 13073_2021_964_MOESM6_ESM.xlsx-Sheet1-Unnamed_9
Caption: two-tailed Fisher’s exact text. The analyses identified 57 variants (FDR < 0.05) (Additional file **6**)  Additional file 6: Table S5. NC P/LPs with different frequency between TCGA cohort and gnomAD cohort
Genes (351): AARS2, ABCC2, ABCG8, ACAD8, ACAD9, ACADM, ACADS, ACADSB, ACADVL, ACAT1, ACVRL1, ADGRG1, ADSL, AFG2A, AGK, AGL, AGTR1, AGXT, AIRE, AKR1D1, ALDH5A1, ALG1, ALMS1, ALPL, AMPD2, ANGPTL3, ANO5, AP4M1, AP4S1, APOB, AR, ARSA, ASL, ASPA, ASS1, ATP6V1B1, ATP7B, B3GLCT, B4GALT7, BBS1, BBS12, BCKDHA, BCKDHB, BCS1L, BEST1, BMPR1B, BSND, BTD, C5, CACNA1S, CAD, CAPN3, CBS, CC2D2A, CCDC40, CD3G, CDH23, CDH3, CDT1, CEP290, CEP57, CEP63, CFTR, CHRNG, CLCN1, CLCNKA, CLCNKB, CLN5, CLP1, CNGA3, CNGB3, CNNM4, CNTNAP2, COL27A1, COL4A3, COL4A5, COL6A3, COQ4, COQ8A, COQ9, COX10, CPT2, CRADD, CRB1, CRB2, CRTAP, CRYAA, CSTA, CSTB, CTNS, CTPS1, CYP21A2, CYP27A1, CYP4V2, DARS2, DBH, DCDC2, DDHD2, DDX11, DES, DGUOK, DHCR7, DHDDS, DHODH, DLD, DMP1, DNAH11, DNAI1, DNAI2, DNMT3B, DRC1, DSG2, DSG4, DSP, DYNC2LI1, DYSF, EDARADD, EIF2B2, EIF2B5, ELN, ELP2, ETFDH, EYS, F11, F2, FGFR3, FKRP, FKTN, FLAD1, FLVCR1, FOXRED1, FTL, G6PC1, GAA, GALT, GCDH, GDAP1, GFER, GHR, GLB1, GLDC, GNPTAB, GOSR2, GPSM2, GPT2, GRHPR, GTF2H5, GYG1, H6PD, HADH, HADHA, HADHB, HBB, HEXA, HEXB, HGD, HGSNAT, HJV, HK1, HNMT, HPS3, HSD17B4, HTRA1, HYCC1, IDUA, IGHMBP2, IL11RA, IL36RN, IMPG2, INVS, IRAK4, ITGB3, ITSN1, IVD, IYD, KCNH2, KCNQ1, KIAA0586, KIFBP, KISS1R, KIZ, KLKB1, KNG1, LAMA2, LAMB3, LARS2, LDLR, LMNA, LPIN1, LPL, LRIT3, LRMDA, LRP5, LRRK2, MAN2B1, MCCC2, MCOLN1, MCPH1, MERTK, MESP2, MFN2, MMAA, MMACHC, MMP9, MOCOS, MPDU1, MPI, MPO, MRAP, MRPL44, MTO1, MTR, MTTP, MUSK, MVK, MYBPC3, MYO7A, MYOT, NAGLU, NDUFAF2, NDUFB3, NDUFS3, NDUFV1, NEB, NEK8, NIPAL4, NMNAT1, NR2E3, NT5E, ORC6, OTOA, OTOF, P3H1, PANK2, PAPSS2, PCCA, PCCB, PDE6B, PDE6H, PEX1, PEX12, PEX7, PFKM, PHKB, PHKG2, PHYH, PIGV, PINK1, PKHD1, PLG, PLN, PMM2, PNKP, PNP, PNPO, POGLUT1, POLR1C, POLR3A, POLR3B, POMT1, PPT1, PRNP, PROC, PSEN1, PTS, PYGL, RAD50, RAG1, RDH12, RDH5, RHO, RMND1, RNASEH2B, RNF125, RRM2B, RSPH1, RSPH3, RTEL1, RXYLT1, RYR1, SAG, SCN1B, SCN5A, SCN8A, SEC23B, SELENON, SERPINB7, SERPINB8, SGCA, SGCG, SLC12A3, SLC1A4, SLC22A12, SLC22A5, SLC25A15, SLC25A38, SLC26A2, SLC26A4, SLC29A3, SLC2A10, SLC3A1, SLC52A2, SLC6A19, SLC6A5, SLCO1B1, SMARCAL1, SMPD1, SNX10, SPAG1, SPATA7, SPECC1L, SPG7, SPINK1, SPR, STAMBP, STXBP2, SUGCT, TBCK, TECTA, TG, TGM1, TK2, TMEM216, TMEM67, TNFRSF11A, TNNI3, TPI1, TPK1, TPP1, TPSAB1, TRHR, TRIM37, TRMT5, TRMU, TSFM, TTR, TUBGCP4, TUSC3, TYMP, TYRP1, UBA5, UNC13D, USH2A, VARS2, VPS13A, VPS13B, VSX2, WDR35, WFS1, WNT10A, WWOX

Column: 13073_2021_964_MOESM5_ESM.xlsx-Figure_2A-Table_S4_Detailed_information_of_NC_P_LPs_for_Figure_2A
Caption: genes with the highest prevalence of NC P/LPs across ancestries. Fourteen of the ACMG **5**  Additional file 5: Table S4. Detailed information of NC P/LPs for Fig. 2
Genes (45): ABCG8, ACADM, ACADS, ACADSB, AGXT, ALPL, APOB, ASS1, ATP7B, BBS1, CACNA1S, CFTR, CYP27A1, DHCR7, DSG2, DSP, FBN1, GAA, GALT, GCDH, HEXB, KCNH2, KCNQ1, LDLR, LMNA, MPO, MVK, MYBPC3, NR2E3, PLG, PMM2, RNASEH2B, RYR1, SCN5A, SERPINB7, SLC22A12, SLC26A2, SLC26A4, SLC3A1, SLC6A19, SLCO1B1, SPG7, SPINK1, TNNI3, UBA5

Column: 13073_2021_964_MOESM5_ESM.xlsx-Figure_2B_Ancestries-Unnamed_3
Caption: genes with the highest prevalence of NC P/LPs across ancestries. Fourteen of the ACMG **5**  Additional file 5: Table S4. Detailed information of NC P/LPs for Fig. 2
Genes (14): ACADS, ACADSB, ALPL, ASL, ASS1, CFTR, COL27A1, MCCC2, MPO, NR2E3, SERPINB7, SLC1A4, SLC26A4, SPG7

Column: 13073_2021_964_MOESM1_ESM.xlsx-152_genes-Table_S1_The_list_of_152_cancer_predisposition_genes_used_to_filter_for_non-cancer_related_variants
Caption: We downloaded CharGer-prioritized variants among the ~ **1**  Additional file 1: Table S1. The list of 152 cancer predisposition genes used to filter for non-cancer related variants
Genes (150): ABCB11, ALK, APC, ATM, ATR, AXIN2, BAP1, BLM, BMPR1A, BRAF, BRCA1, BRCA2, BRIP1, BUB1B, CBL, CDC73, CDH1, CDK4, CDKN1B, CDKN1C, CDKN2A, CEBPA, CHEK2, COL7A1, CTR9, CYLD, DDB2, DICER1, DIS3L2, DKC1, DOCK8, DROSHA, EGFR, ELANE, EPCAM, ERCC1, ERCC2, ERCC3, ERCC4, ERCC5, ETV6, EXT1, EXT2, FAH, FANCA, FANCC, FANCD2, FANCE, FANCF, FANCG, FANCI, FANCL, FANCM, FAS, FH, FLCN, GATA2, GBA1, GJB2, GPC3, HFE, HMBS, HNF1A, HRAS, ITK, JMJD1C, KIT, KRAS, LMO1, MAP2K1, MAP2K2, MAX, MEN1, MET, MITF, MLH1, MPL, MSH2, MSH6, MTAP, MUTYH, NBN, NF1, NF2, NHP2, NOP10, NRAS, NTHL1, PALB2, PAX5, PDGFRA, PHOX2B, PMS1, PMS2, POLD1, POLE, POLH, POT1, PRDM9, PRF1, PRKAR1A, PRSS1, PTCH1, PTEN, PTPN11, RAD51C, RAD51D, RAF1, RB1, RECQL, RECQL4, RET, RHBDF2, RUNX1, SBDS, SDHA, SDHAF2, SDHB, SDHC, SDHD, SERPINA1, SETBP1, SH2B3, SH2D1A, SHOC2, SLC25A13, SMAD4, SMARCA4, SMARCB1, SMARCE1, SOS1, SPRTN, SRY, STAT3, STK11, SUFU, TERT, TGFBR1, TMEM127, TP53, TSC1, TSC2, TSHR, UROD, VHL, WAS, WRN, WT1, XPA, XPC

Column: 13073_2021_964_MOESM2_ESM.xlsx-Sheet1-Unnamed_1
Caption: Altogether, the procedure resulted in **2**  Additional file 2: Table S2. Detailed information used in this research for the 2,271 unique variants
Genes (1202): A2M, AARS2, ABCC2, ABCC6, ABCC8, ABCD4, ABCG8, ABHD5, ACACB, ACAD11, ACAD8, ACAD9, ACADM, ACADS, ACADSB, ACADVL, ACAP1, ACAT1, ACBD7, ACE, ACHE, ACKR1, ACMSD, ACO1, ACOT7, ACP4, ACP5, ACSF3, ACSM2A, ACTG2, ACTN2, ACTR8, ACVRL1, ADA, ADA2, ADAMTS1, ADAMTS13, ADAMTSL4, ADAP1, ADGRG1, ADGRL3, ADH1B, ADH7, ADI1, ADSL, ADSS1, AFG2A, AGA, AGBL1, AGK, AGL, AGPAT2, AGR2, AGRN, AGT, AGTR1, AGXT, AHSA1, AIFM1, AIRE, AKR1B1, AKR1C3, AKR1D1, ALB, ALDH3A2, ALDH5A1, ALDH7A1, ALDOB, ALG1, ALG3, ALMS1, ALOX15B, ALOX5, ALPL, ALPP, AMHR2, AMN, AMPD2, AMPH, AMT, AMY1A, AMY1C, AMY2A, ANGPTL3, ANK1, ANK2, ANO10, ANO5, ANPEP, ANXA1, AOC1, AOC3, AP1S3, AP4M1, AP4S1, AP5Z1, APBB1, APOA4, APOB, APOC2, APOC3, APOD, APOE, APPL2, AQP2, AQP5, AR, ARAP3, ARHGAP35, ARHGEF11, ARHGEF4, ARHGEF7, ARL2BP, ARSA, ARV1, ASL, ASMTL, ASPA, ASS1, ASTN2, ATF6, ATG4A, ATIC, ATP1A2, ATP6V1B1, ATP7B, AZU1, B3GLCT, B4GALT7, BACE2, BAG3, BAIAP2, BBS1, BBS12, BCAR1, BCKDHA, BCKDHB, BCO1, BCS1L, BEST1, BIN2, BIRC7, BMAL1, BMP15, BMPR1B, BMPR2, BPI, BRD9, BSG, BSND, BTD, C1S, C2CD3, C3, C5, C6, C7, C8A, C8B, CA12, CA14, CA4, CABP4, CACNA1B, CACNA1S, CAD, CALCOCO2, CAMK1, CAMK2A, CANT1, CAPN3, CAPN9, CBLB, CBR4, CBS, CC2D2A, CCDC39, CCDC40, CCT5, CD14, CD180, CD1A, CD1B, CD209, CD36, CD3G, CD4, CD81, CDC45, CDH15, CDH23, CDH3, CDK3, CDK5RAP2, CDT1, CEACAM5, CENPF, CEP290, CEP57, CEP63, CES1, CETN2, CETP, CFH, CFTR, CHAT, CHD4, CHIA, CHID1, CHIT1, CHRNA2, CHRNA4, CHRNG, CHST3, CHST8, CHUK, CKMT2, CLC, CLCN1, CLCNKA, CLCNKB, CLDN16, CLEC4D, CLEC4M, CLK3, CLN5, CLP1, CMA1, CNDP1, CNGA3, CNGB3, CNN2, CNNM4, CNTN1, CNTN2, CNTN5, CNTNAP2, COL18A1, COL27A1, COL4A3, COL4A5, COL6A2, COL6A3, COL9A1, COLEC11, COQ4, COQ8A, COQ9, COX10, CPA4, CPT2, CRADD, CRB1, CRB2, CRIPTO, CRPPA, CRTAP, CRYAA, CRYAB, CRYBB3, CRYGA, CRYGC, CSAD, CSF2RA, CSRP3, CSTA, CSTB, CTBP2, CTH, CTNNB1, CTNNBL1, CTNS, CTPS1, CTRC, CTSA, CTSG, CTTN, CUBN, CUL7, CXCR1, CYB5R3, CYBB, CYP11B2, CYP19A1, CYP1A1, CYP1A2, CYP21A2, CYP27A1, CYP27B1, CYP2A13, CYP2B6, CYP2C19, CYP2C9, CYP2D6, CYP4F22, CYP4V2, CYP7A1, D2HGDH, DAG1, DARS2, DBH, DBT, DCC, DCDC2, DCPS, DDC, DDHD2, DDI1, DDX11, DEPDC5, DES, DGUOK, DHCR7, DHDDS, DHODH, DHTKD1, DLD, DMP1, DNAAF19, DNAH11, DNAI1, DNAI2, DNAJC21, DNAJC6, DNM1, DNMT3A, DNMT3B, DNMT3L, DNPH1, DOCK2, DOHH, DPF3, DPP10, DPP7, DPYS, DPYSL2, DPYSL5, DRC1, DSG2, DSG3, DSG4, DSP, DUOXA2, DUSP22, DUSP29, DVL2, DYNC2H1, DYNC2LI1, DYSF, ECM1, EDA, EDARADD, EEF2K, EFNB3, EFTUD2, EIF2B2, EIF2B5, ELL2, ELN, ELP2, ENO3, ENOSF1, EPB41L3, EPHA5, EPHB1, EPHB2, EPHB4, ERBB3, ERCC6L2, ERMAP, ESPN, ESRP1, ETFDH, EXOG, EXOSC8, EYA2, EYS, F10, F11, F13A1, F2, F5, F7, FABP2, FABP6, FASLG, FASN, FAT4, FBN1, FCGR1A, FCGR2A, FCGR2B, FCGRT, FCN1, FCN2, FGA, FGD5, FGFR2, FGFR3, FGFR4, FGG, FKBP8, FKRP, FKTN, FLAD1, FLNA, FLNB, FLNC, FLRT3, FLT1, FLVCR1, FLYWCH1, FMO3, FN1, FNDC3A, FNTA, FOLH1, FOLR1, FOXI1, FOXRED1, FRAS1, FREM2, FSCN1, FTL, FUS, G6PC1, G6PC3, GAA, GABRB3, GAD2, GAK, GALE, GALT, GAMT, GAPDHS, GATA4, GATA6, GCDH, GCGR, GCK, GCNT2, GDAP1, GFER, GFM1, GGA1, GHR, GIMAP1, GIMAP2, GIMAP4, GJA1, GLB1, GLDC, GLE1, GLI2, GLUD2, GLUL, GMIP, GMPR, GNMT, GNPTAB, GNPTG, GOSR2, GOT1, GP1BA, GP9, GPD1L, GPI, GPIHBP1, GPSM2, GPT2, GRB14, GRB7, GRHL2, GRHPR, GRIA2, GRIK1, GRK5, GRM2, GRM3, GRM7, GSN, GSTK1, GTF2E2, GTF2H5, GTPBP3, GUCA1A, GUCA2B, GUCY1A1, GUSB, GYG1, GYG2, GZMB, GZMH, GZMM, H1-5, H2AC11, H3-4, H4C3, H6PD, HADH, HADHA, HADHB, HAO1, HBB, HBG1, HDC, HECW1, HERPUD2, HEXA, HEXB, HEY1, HGD, HGF, HGSNAT, HIBCH, HIKESHI, HJV, HK1, HK2, HK3, HLA-G, HMGCS2, HNF4A, HNF4G, HNMT, HNRNPA1, HOGA1, HOXD13, HP, HPS3, HS3ST1, HSD17B4, HSP90AB1, HSPA6, HSPB3, HSPBP1, HTRA1, HYCC1, HYDIN, HYLS1, ICAM2, IDUA, IFI27L1, IFNL3, IFT140, IFT54, IGF1R, IGFBP6, IGHMBP2, IL10RA, IL11RA, IL12B, IL17RC, IL18RAP, IL1R2, IL2RA, IL2RG, IL36RN, IL4R, IMPA2, IMPDH1, IMPG2, INPP5F, INVS, IRAK4, ITGA7, ITGAV, ITGAX, ITGB2, ITGB3, ITGB4, ITLN1, ITPA, ITPK1, ITSN1, IVD, IYD, JUP, KARS1, KCNH2, KCNK1, KCNQ1, KCNQ4, KCNU1, KDM4E, KIAA0586, KIF9, KIFBP, KISS1R, KIZ, KLC2, KLF11, KLHL10, KLHL40, KLK3, KLK6, KLK7, KLKB1, KNG1, KREMEN1, KRIT1, KRT5, KYNU, LAIR1, LAMA2, LAMB3, LARS2, LCN1, LDB3, LDLR, LDLRAP1, LGALS1, LGALS3BP, LGALS4, LGALS9, LGR5, LHCGR, LHFPL5, LHX4, LIG1, LILRA2, LIMK2, LINGO1, LIPC, LIPT1, LMNA, LMO2, LPIN1, LPL, LRIG1, LRIT3, LRMDA, LRP5, LRPAP1, LRRC4, LRRC4C, LRRK2, LSS, LTBP4, LTF, LZTR1, MAD1L1, MAGEA4, MAGI2, MAN1B1, MAN2B1, MAOB, MAP2K7, MAP3K8, MAPK10, MAPK3, MAPT, MASP2, MASTL, MATR3, MBD4, MC4R, MCCC1, MCCC2, MCM2, MCOLN1, MCPH1, MDC1, MDH2, MEF2A, MEGF10, MERTK, MESP2, MFN2, MGAM, MIB1, MKNK1, MMAA, MMAB, MMACHC, MME, MMP20, MMP9, MOCOS, MOCS1, MPDU1, MPDZ, MPI, MPO, MPP1, MRAP, MRC2, MRPL13, MRPL19, MRPL44, MRPS22, MST1R, MSX1, MTMR8, MTO1, MTR, MTRR, MTTP, MUC3A, MUSK, MVK, MX2, MYBPC2, MYBPC3, MYH14, MYH7, MYLK2, MYO1C, MYO3A, MYO7A, MYOM1, MYOT, NAGLU, NAIP, NANS, NARS1, NCAM2, NCF2, NCF4, NCSTN, NDUFAF2, NDUFAF3, NDUFAF5, NDUFAF6, NDUFB3, NDUFS3, NDUFS7, NDUFS8, NDUFV1, NEB, NECTIN1, NEK8, NET1, NFASC, NFATC2, NFS1, NFU1, NHERF1, NID1, NIPAL4, NLRP14, NME8, NMNAT1, NMRAL1, NMT2, NOD2, NOS3, NOTUM, NPC1, NPPA, NR1H3, NR2E3, NRCAM, NRP1, NSD1, NSL1, NT5E, NTRK1, NTRK3, NUBPL, NUDT1, NUMBL, NUP93, OAS1, OBSL1, ODAD1, OGG1, OLR1, OPN1LW, OPN1MW, OPN1SW, OPRK1, ORAI1, ORC6, ORM1, OSBPL8, OTOA, OTOF, OTOGL, OXCT1, P2RX3, P3H1, PABPC3, PADI1, PADI2, PADI3, PANK2, PAPSS2, PARK7, PARP2, PASK, PATJ, PC, PCCA, PCCB, PCDHGB3, PCK1, PDCD5, PDE4D, PDE5A, PDE6B, PDE6H, PDGFRB, PEX1, PEX12, PEX26, PEX7, PFKM, PHF20, PHGDH, PHKB, PHKG2, PHYH, PHYHD1, PIGG, PIGN, PIGO, PIGV, PIK3CD, PIK3R2, PINK1, PITX2, PKHD1, PKN1, PKP2, PLAAT4, PLAU, PLCB2, PLCB3, PLEK, PLEKHA4, PLEKHA6, PLG, PLN, PLPBP, PLRG1, PLXNA2, PLXNA4, PMM2, PNKD, PNKP, PNLIPRP1, PNMT, PNP, PNPLA2, PNPO, POGLUT1, POLA1, POLB, POLL, POLQ, POLR1C, POLR1G, POLR3A, POLR3B, POLR3C, POMGNT1, POMK, POMT1, POR, POU6F1, PPOX, PPP5C, PPT1, PRCP, PRDM16, PRDX2, PRDX4, PREP, PRIMPOL, PRKAA1, PRKAA2, PRKCB, PRKCD, PRKCG, PRKG1, PRKN, PRMT7, PRNP, PROC, PRPF31, PRTFDC1, PSAT1, PSEN1, PSMD2, PSPH, PTH1R, PTK2B, PTP4A3, PTPN3, PTPRD, PTPRE, PTPRF, PTPRJ, PTPRR, PTS, PUDP, PUS1, PUS10, PYGL, PYGM, PYROXD1, RAB3D, RAB5B, RAB6B, RAD50, RAD54L, RAG1, RALGDS, RARS1, RBBP8, RBKS, RBM11, RBP2, RDH12, RDH5, REG3A, RGS9, RHD, RHO, RIDA, RIGI, RILP, RMND1, RNASEH2A, RNASEH2B, RND3, RNF125, RNF135, RNF144A, RNF31, ROBO1, ROBO2, ROBO3, ROCK2, RPL5, RRM2B, RSPH1, RSPH3, RTEL1, RUVBL2, RXRA, RXYLT1, RYR1, SAA1, SACK1A, SAG, SAMHD1, SART3, SATB2, SC5D, SCN1B, SCN3B, SCN5A, SCN8A, SCNN1B, SCRIB, SDK2, SDSL, SEC14L3, SEC14L4, SEC23A, SEC23B, SEC24A, SECISBP2, SELENON, SELP, SEMA7A, SERPINA10, SERPINA3, SERPINA5, SERPINA6, SERPINA7, SERPINB1, SERPINB7, SERPINB8, SERPINC1, SERPIND1, SERPINE2, SERPING1, SETD3, SETMAR, SF3B3, SGCA, SGCG, SGSH, SI, SIGLEC8, SIRPG, SIRT5, SKIC2, SLC12A1, SLC12A3, SLC14A1, SLC17A9, SLC1A3, SLC1A4, SLC22A12, SLC22A5, SLC25A15, SLC25A26, SLC25A38, SLC25A46, SLC26A1, SLC26A2, SLC26A4, SLC27A4, SLC29A3, SLC2A10, SLC2A5, SLC34A1, SLC34A2, SLC34A3, SLC39A5, SLC3A1, SLC52A2, SLC5A1, SLC5A2, SLC5A5, SLC5A7, SLC6A19, SLC6A5, SLCO1B1, SMARCAL1, SMO, SMPD1, SMTN, SNAI1, SNX10, SOX17, SOX2, SPAG1, SPATA7, SPECC1L, SPG11, SPG7, SPHK1, SPINK1, SPINK5, SPINT2, SPR, SPTA1, SPTB, SQSTM1, SRP19, SRP72, SRSF2, ST14, STAMBP, STARD3, STK26, STRADA, STS, STXBP2, SUGCT, SULT1A1, SULT1B1, SULT1C2, SYT4, TACR1, TALDO1, TANGO2, TATDN1, TBC1D2, TBC1D24, TBCD, TBCE, TBCK, TBK1, TBX1, TBX19, TBXAS1, TCIRG1, TCL1A, TCN2, TDP1, TDP2, TECTA, TELO2, TEX12, TF, TG, TGFBI, TGIF1, TGM1, TGM2, TGM6, THBS2, TIGIT, TIMD4, TK2, TLL1, TMC1, TMEM126B, TMEM216, TMEM237, TMEM67, TMIE, TNFAIP6, TNFRSF11A, TNFRSF11B, TNFSF14, TNFSF15, TNFSF9, TNNI3, TONSL, TOP2A, TOP3A, TP53BP1, TP73, TPH1, TPH2, TPI1, TPK1, TPO, TPP1, TPSAB1, TRAP1, TRAPPC4, TRHR, TRIM37, TRIP4, TRMT10C, TRMT5, TRMU, TRPM4, TRPV2, TSEN2, TSEN54, TSFM, TSHZ3, TSPAN7, TTC19, TTC21B, TTC7A, TTLL5, TTR, TUB, TUBGCP4, TUSC3, TXNRD1, TYMP, TYR, TYRP1, UBA5, UBIAD1, UBQLN2, UCHL1, UNC13D, UNC45A, UNC45B, UNC5A, UPB1, UPP1, USH1C, USH2A, USP25, USP4, UVSSA, VANGL1, VARS2, VCL, VMA12, VPS11, VPS13A, VPS13B, VPS16, VPS33A, VRK1, VRK2, VSX2, VTCN1, VWF, WARS1, WDR19, WDR35, WDR36, WDR62, WFS1, WNK4, WNT10A, WRAP53, WWOX, WWP2, XDH, XPO5, YTHDC2, ZAP70, ZBP1, ZBTB17, ZEB1, ZFP28, ZFPM2, ZFYVE26, ZGPAT, ZHX2, ZMYND10, ZNF347, ZNF423, ZNF469, ZNF644, ZNF687
